Paper: PMC8261504 (part 107 of 183)
Source: Rummagene, which extracts columns of genes from supplementary tables. Genes are given as human symbols even where the study used another organism, and not in the table's order.

Column: ADVS-8-2101458-s006.xlsx-S_Table_8_1_TCGA-Unnamed_74
Caption: Supporting Table 8.1  Click here for additional data file
Genes (1519): AAGAB, AASDHPPT, ABAT, ABCB7, ABCC10, ABCC5, ABHD2, ABLIM1, ACACA, ACADS, ACAN, ACAP3, ACAT1, ACBD3, ACOT7, ACOX1, ACOX2, ACP1, ACSM3, ACTA1, ACTG2, ACTN4, ADAM19, ADAM9, ADAT1, ADCY3, ADD3, ADGRF3, ADGRG1, ADIPOQ, ADM, ADORA3, ADSL, AGPS, AGRP, AGTR2, AHCTF1, AIF1L, AJAP1, AKAP19, AKR1C1, AKT2, AKT3, ALCAM, ALDH1A1, ALDH1A2, ALDH1A3, ALDH6A1, ALG13, ALG3, ALG5, ALOX12, ALPG, ALX4, AMBRA1, AMD1, AMIGO2, AMOT, AMPD1, ANAPC13, ANG, ANK3, ANKRD1, ANKRD27, ANKRD44, ANP32E, ANXA2R, ANXA5, AOC2, AP1G2, APBB2, APOA5, APOBEC3C, AQP3, AQP9, ARF4, ARFGEF2, ARGLU1, ARHGAP33, ARHGDIA, ARHGDIB, ARHGEF10, ARHGEF11, ARMCX6, ARRDC3, ASB12, ASH1L, ASIC3, ASPH, ATF3, ATF5, ATG5, ATP13A3, ATP1A1, ATP1B1, ATP5F1A, ATP5IF1, ATP5MC1, ATP5MC3, ATP5PO, ATP6V0A1, ATP6V0C, ATP6V1C1, ATP8B4, AURKA, AURKB, AVL9, AVP, B3GALT2, B3GAT3, B4GALT1, BAD, BAG1, BAMBI, BARX1, BBC3, BCAT1, BCKDHA, BCL2, BCL2A1, BCL2L11, BCL7C, BFAR, BICD1, BIRC3, BLNK, BLOC1S6, BMI1, BRCA1, BRCC3, BRD2, BRD3, BTG2, BTG3, BUB1, BUB1B, BYSL, C11orf52, C11orf87, C1QB, C1orf226, C2, C3AR1, C6, C9, CA10, CA2, CA4, CACNA1I, CACNA2D2, CACNB1, CAD, CALB2, CALM1, CALM2, CALML5, CALR, CAMK1G, CAMK2G, CAMK2N1, CAMLG, CAND1, CAPNS1, CAPRIN2, CAPZB, CARHSP1, CARS1, CASP1, CASP2, CASP8AP2, CASP9, CBFA2T2, CBS, CCDC102A, CCDC80, CCDC87, CCL13, CCL4, CCL7, CCL8, CCN4, CCNA2, CCNB2, CCND1, CCND2, CCNE1, CCNJL, CCNT1, CCNT2, CCT2, CCT5, CD151, CD28, CD3D, CD44, CD47, CD48, CD55, CD63, CD68, CD74, CD79B, CD8B, CD9, CDC20, CDC25A, CDC25C, CDC42, CDC50B, CDC6, CDC7, CDCA7, CDCA8, CDH11, CDK1, CDK4, CDK8, CDKN1C, CDKN2A, CDNF, CDT1, CDV3, CELF2, CENPA, CENPH, CENPN, CEP350, CEP43, CEP68, CERS4, CFH, CFI, CHCHD2, CHIC2, CHKA, CHLSN, CHML, CHMP6, CHST15, CHST7, CHUK, CIDEC, CKLF, CLC, CLDN18, CLDN4, CLDN7, CLDN8, CLEC7A, CLIP2, CLSTN1, CLTA, CMC4, CMPK2, CNBP, CNOT2, CNOT3, CNOT8, CNRIP1, CNTN1, CNTNAP3, COCH, COL12A1, COL18A1, COL1A1, COL1A2, COL3A1, COL4A4, COL5A1, COL5A2, COL8A1, COMMD8, COQ8A, CORO7, COX5A, COX6C, COX7B, COX7C, CPAMD8, CPB1, CPB2, CPD, CPE, CPM, CPT1A, CR1, CRABP2, CREB3L4, CREM, CRHBP, CRYL1, CRYM, CSGALNACT1, CSNK2B, CSRNP1, CSTF2T, CTNNA1, CTRB2, CTSF, CTSL, CTSS, CTSW, CUL1, CUL7, CWH43, CXADR, CXCL1, CXCL10, CXCL2, CXCL5, CXCR4, CYBA, CYLD, CYP1A2, CYP26B1, CYP27A1, CYP2A7, CYP2C9, CYP3A7, CYP4B1, CYRIA, CYTH2, CYTH3, CYTL1, DAG1, DAPK1, DAPP1, DCHS1, DCLK1, DCLRE1C, DCPS, DCTN1, DCTN6, DDAH1, DEDD, DEFB1, DEFB107A, DEGS1, DENR, DEPDC7, DEPP1, DHFR, DHODH, DHX15, DHX30, DIMT1, DIPK1B, DIPK2A, DKK1, DLC1, DLG4, DLK1, DLL3, DLX3, DMAC2L, DNAAF11, DNAH1, DNAI4, DNAJA1, DNAJA4, DNAJB1, DNAJB14, DNAJB2, DNAJB4, DNAJC2, DNAJC6, DNASE1L3, DNTT, DOCK4, DOK6, DPF3, DPYD, DRC4, DRC8, DSE, DST, DUSP11, DUSP6, DVL2, DVL3, DYNC1I1, DYRK2, E2F3, E2F4, EBF4, EBPL, ECE2, ECM1, EDN1, EED, EEF1A1, EEF1G, EEF2, EEIG2, EFHD2, EFTUD2, EGR2, EIF2B1, EIF2B4, EIF4A1, EIF4E2, ELAVL1, ELAVL3, ELF1, ELK4, ELN, ELOVL1, ELOVL2, EMID1, EMILIN1, EMP1, ENG, ENPP2, EP300, EPCAM, EPHA1, EPHA3, EPRS1, EPSTI1, ERBB4, ERCC5, ERCC6, ERP44, ESD, ETNK1, ETNK2, ETS2, ETV1, EVI2B, EVL, EXD2, EZH2, EZR, F13B, F3, F5, F9, FA2H, FABP4, FAM133B, FAM162A, FANK1, FASN, FBLIM1, FBN1, FBXL5, FBXO2, FBXO27, FBXO33, FBXO6, FBXW4, FCER1G, FCGBP, FCN3, FDX1, FEN1, FEV, FGA, FGF14, FGF9, FKBP2, FKRP, FLNB, FLRT3, FLT4, FMO2, FMO3, FMOD, FMR1NB, FOS, FOSB, FOXA1, FOXB1, FOXC2, FOXO4, FOXQ1, FRAS1, FRAT2, FRK, FRZB, FST, FSTL5, FXYD5, FYCO1, FYN, FZD2, G3BP2, G6PC1, GAA, GABARAPL1, GABRQ, GAD2, GADD45G, GADL1, GALNT3, GAR1, GART, GAS1, GAS2L3, GATA1, GBA2, GBF1, GBP2, GCDH, GDF6, GDPD3, GFER, GFUS, GGH, GINS4, GJA1, GLS, GLTP, GLYATL2, GMDS, GMFG, GMNN, GMPR, GNA13, GNAI1, GNAI2, GNAO1, GNAQ, GNB1, GNB3, GNB4, GNE, GNG2, GNGT2, GNLY, GOLGB1, GOT1, GPBAR1, GPCPD1, GPD1, GPM6B, GPR22, GPX5, GPX7, GRB2, GSG1, GSK3B, GTF2H2, GTSE1, GUCY1B1, GYPC, GYS1, GZMH, H2AC6, H2BC12, H2BC21, H3C1, H4C13, H4C4, HADH, HADHA, HAT1, HBZ, HCCS, HCLS1, HDAC1, HDAC11, HDAC5, HEMGN, HERPUD1, HES3, HES6, HEXIM1, HHEX, HINT1, HK3, HLA-B, HLA-C, HLA-DMA, HLA-DPB1, HLA-DQB1, HLA-DRB4, HLX, HMG20A, HMGA2, HMGB1, HMGCR, HMGN2, HMOX1, HNF1B, HNRNPA0, HNRNPC, HOXB3, HOXC5, HOXD8, HP, HPCAL1, HPN, HS3ST3A1, HSBP1, HSD11B1, HSD17B11, HSP90AA1, HTATIP2, HTR3A, HTR7, HYCC1, ICA1, ICMT, ID2, IDH3B, IER2, IFI16, IFITM1, IFNA14, IFNA16, IFNA2, IFNA5, IFT80, IFTAP, IGBP1, IGF1R, IGF2, IGF2BP2, IGF2BP3, IGFBP3, IGFBP5, IGFN1, IK, IKBKB, IL13RA1, IL18BP, IL18RAP, IL23A, IL2RB, IL33R, IL4R, IL6, IL6ST, IL9R, INHBE, INPP5A, INSIG1, INTS13, INTS8, INTU, IP6K1, IP6K2, IPO5, IQGAP3, IRAK3, IRF2, IRF2BPL, ISG20, ITGA3, ITGA4, ITGA5, ITGA6, ITGAM, ITGAV, ITGB4, ITGBL1, ITM2A, ITM2B, ITPR1, ITPR2, ITPR3, JPT1, JUNB, KAT7, KAZN, KCNA4, KCNJ14, KCNJ15, KCNN4, KCTD1, KCTD12, KDM1A, KDM4B, KDM5C, KDM5D, KDM6A, KHK, KHNYN, KIF15, KIF18A, KIF3B, KIF3C, KIF5C, KIFC2, KITLG, KLF7, KLRC1, KLRG1, KNG1, KNL1, KNSTRN, KPNB1, KRT15, KRT17, KRT4, KRT7, KRT78, L3MBTL4, LAMB1, LAMB2, LAMB3, LARP6, LARS1, LASP1, LDHA, LDHB, LDHC, LEFTY1, LEPR, LGALS3BP, LGR5, LHX1, LILRB1, LIPE, LIPI, LITAF, LLGL2, LMNA, LMO4, LMOD2, LNPEP, LOX, LPL, LPXN, LRAT, LRATD1, LRR1, LRRC20, LRRC59, LRRD1, LSM6, LSMEM1, LSP1, LTB, LTBP1, LTBR, LTF, LTK, LUC7L, LURAP1L, LY75, LYN, MACF1, MACIR, MAD1L1, MAD2L1, MAGEA6, MAGOH, MAGOHB, MAML3, MANEA, MAOB, MAP2K4, MAP2K7, MAP3K2, MAP3K7, MAP4, MAP4K3, MAP4K5, MAP7, MAPK1, MAPK13, MAPK7, MAPK8, MAU2, MAX, MBD5, MBL2, MBOAT7, MBP, MCCC1, MCL1, MCM2, MCM3, MCOLN2, MCPH1, MDFI, MDH2, MDM2, MDN1, MED1, MED24, MEOX1, METTL1, METTL16, MFAP2, MGLL, MGST1, MICAL2, MINDY1, MINPP1, MLLT1, MLLT3, MLLT6, MLNR, MLX, MLXIP, MMP14, MNDA, MPEG1, MPG, MPHOSPH9, MPP1, MPP2, MPV17, MRC1, MRC2, MRGPRF, MRPL22, MRPL4, MRPL44, MRPL58, MRPS12, MRPS25, MRPS6, MS4A6A, MS4A8, MSH2, MSH6, MSL1, MSR1, MT1B, MT1E, MT2A, MTCH1, MTHFD1, MTHFD2, MTMR2, MTMR6, MTMR9, MTNR1A, MTTP, MUC16, MXI1, MYB, MYC, MYCL, MYCN, MYD88, MYG1, MYH8, MYNN, MYO1B, MYO1E, MYO1F, NBPF1, NCAN, NCAPD2, NCKAP1L, NDE1, NDN, NDRG1, NDUFA10, NDUFA9, NDUFS8, NDUFV1, NDUFV3, NECAB2, NECAP1, NECTIN2, NEFH, NEK2, NEK3, NEK7, NELL1, NEMP1, NEU1, NFASC, NFATC2, NFKB1, NFKBIA, NFX1, NFYB, NGF, NHERF4, NHLRC4, NHSL3, NIBAN1, NINJ1, NIPSNAP1, NIT2, NLK, NLRX1, NME7, NNAT, NOTCH4, NOX4, NPAS3, NPAS4, NPEPL1, NPIPB3, NPR3, NPRL2, NPTX2, NQO1, NR2F2, NRAS, NRDE2, NREP, NRF1, NRL, NRXN3, NT5E, NUB1, NUDCD2, NUDT21, NUP160, NUP35, ODC1, OIP5, OMD, OR10A5, OR10V1, OR2D3, OR4X2, OR52M1, OR6K6, OSTM1, OTC, OTULINL, OTX2, P2RY12, P3H4, PA2G4, PABIR1, PABPN1, PACS2, PACSIN2, PAK1, PAK2, PANK3, PANK4, PANX1, PAPOLA, PAPOLG, PAQR5, PARD6A, PARP1, PATJ, PAWR, PBDC1, PBX1, PC, PCCB, PCDHA9, PCDHB16, PCDHB5, PCDHGA3, PCK2, PCNA, PCNX1, PCSK7, PDE3B, PDE5A, PDE8A, PDGFA, PDGFD, PDGFRL, PDHA1, PDLIM7, PDP1, PDXK, PDZRN3, PEA15, PECAM1, PEG10, PER3, PEX3, PEX6, PFAS, PFDN1, PFKL, PFKM, PFN2, PGAM1, PGK1, PHEX, PHF1, PHLDA1, PI4K2A, PI4KB, PIAS1, PIAS3, PICK1, PIEZO2, PIGF, PIK3CA, PIK3CD, PIK3CG, PIK3IP1, PIK3R1, PIK3R3, PIM2, PIMREG, PIP4K2C, PITX1, PITX2, PITX3, PKIA, PLA2G2F, PLA2G4A, PLA2G6, PLAAT3, PLAUR, PLCB2, PLCB3, PLCE1, PLCG1, PLCL2, PLEKHA5, PLIN2, PLK2, PLK4, PLPP1, PLXNA2, PLXNC1, PLXND1, PMAIP1, PMM2, PNKD, PNP, PNPT1, PNRC1, POC1A, PODXL, POLD2, POLD3, POLG2, POLQ, POLR2A, POLR2D, POLR2K, POLR2L, PON2, PON3, PPARG, PPBP, PPIA, PPID, PPIF, PPM1L, PPP1R12A, PPP1R2C, PPP1R3C, PPP2R1B, PPP2R5E, PPP3CB, PPP3R1, PRAMEF17, PRDM1, PRDX6, PRICKLE1, PRIM2, PRKACA, PRKACB, PRKACG, PRKAR1A, PRKCA, PRKCB, PRKCD, PRKCQ, PRKX, PRMT1, PRMT2IP, PRMT7, PROC, PRPF31, PRSS23, PRTN3, PRUNE1, PSG3, PSMA2, PSMB4, PSMB6, PSMC2, PSMC4, PSMD1, PSMD11, PSMD3, PSMD4, PSMD7, PSMD8, PSTPIP2, PTCD1, PTGES, PTGIR, PTGR1, PTGS2, PTHLH, PTK2, PTMA, PTP4A1, PTPN18, PTPN2, PTPN21, PTPRC, PTPRE, PTPRJ, PTPRM, PUM1, QDPR, QPCT, QTRT1, R3HDM4, RAB11FIP1, RAB13, RAB30, RAB4A, RAB5A, RABGAP1L, RAC2, RACK1, RAD52, RAF1, RALBP1, RAP1A, RAP1GDS1, RAPH1, RARB, RARRES1, RARRES2, RASD1, RASGRP1, RASL11A, RASSF2, RBL1, RBM25, RBM47, RBPMS, RCAN1, RCOR1, RDH16, REL, REPS2, RFC4, RGL1, RGS1, RGS10, RGS13, RHAG, RHOA, RHOB, RHOF, RHOG, RHOQ, RICTOR, RIN2, RINL, RMI2, RNASE7, RNF115, RNF125, RNF126, RNF144B, RNF150, RNF38, RNF44, RO60, ROBO1, ROCK2, RPAP1, RPIA, RPL13, RPL15, RPL22, RPL27A, RPL29, RPL3, RPL39, RPL6, RPRM, RPS4Y1, RPS6KA1, RPS6KA2, RPS6KA3, RPSA, RRAGD, RRAS2, RREB1, RRM2, RRP8, RRS1, RSKR, RTP4, RTRAF, S100A11, S100A13, S100A4, S100A6, S100A7, S100B, S100P, S1PR2, SAMD5, SAP30, SAP30BP, SAT1, SBK1, SCG2, SCLY, SCRN1, SDC1, SDC2, SDCCAG8, SDF2, SEC22B, SEC23A, SEMA3C, SEMA4F, SEMA7A, SERP1, SERPINB1, SERPINE1, SERPINE2, SESN2, SFN, SFRP1, SFT2D2, SGCG, SGF29, SGK1, SH3BGRL2, SH3BP4, SHC1, SHC2, SHC3, SHMT2, SHOC2, SIDT1, SIGIRR, SIGLEC8, SIRPA, SIRT1, SIRT2, SIRT5, SIX1, SLA, SLC12A2, SLC15A2, SLC16A1, SLC20A1, SLC25A13, SLC27A2, SLC27A3, SLC27A6, SLC30A5, SLC30A7, SLC38A2, SLC39A14, SLC39A8, SLC3A2, SLC45A2, SLC47A1, SLC5A1, SLC5A5, SLC6A9, SLCO2B1, SLIT3, SLPI, SMARCA4, SMARCB1, SMARCD3, SMC3, SMC4, SMPDL3B, SMURF2, SNAPC1, SND1, SNRPC, SNRPF, SOAT1, SOCS3, SOSTDC1, SOX13, SOX3, SOX4, SP3, SPAG16, SPAG8, SPARC, SPATA13, SPDEF, SPDL1, SPHK1, SPHK2, SPOP, SPP1, SPRY4, SPTA1, SPTSSB, SQOR, SRP72, SRP9, SRPK2, SRSF4, SRSF7, SS18, SSNA1, SSPN, SSR1, ST6GAL1, ST6GALNAC2, ST6GALNAC5, ST7L, STAM2, STAT3, STAT5A, STEAP3, STK11, STK32B, STMN3, STMN4, STX17, SULT1A1, SUN1, SUPT7L, SUPV3L1, SVIL, SYCP1, SYK, SYNGR1, SYNPO, SYT1, SYT13, TAF12, TAGLN2, TAP1, TAP2, TARP, TBC1D9B, TBL2, TBL3, TCEA3, TCF4, TCF7, TCIRG1, TCTA, TESK1, TFAP2C, TFCP2, TFEC, TFF2, TFPI2, TGFBI, TGFBR2, TGIF2, THBS1, THBS4, THY1, TIAM1, TIAM2, TIFAB, TIMM10, TIMM8A, TIMP2, TIMP3, TIPE1, TK1, TLCD3B, TLE1, TLE6, TLN2, TLR8, TLR9, TM4SF1, TMEM17, TMEM200B, TMEM253, TMEM255A, TMEM263, TMEM267, TMEM50B, TMEM64, TMEM68, TMX4, TNC, TNFAIP1, TNFAIP2, TNFAIP3, TNFRSF14, TNFSF10, TNNC2, TOMM70, TOP1, TOP2A, TOP2B, TOP3A, TOP3B, TOPBP1, TP53, TPD52, TPI1, TPK1, TPM1, TPM3, TPMT, TRABD, TRADD, TRAF6, TRAFD1, TRAIP, TRANK1, TRAPPC1, TRAPPC5, TREX1, TRIL, TRIM21, TRIM22, TRIM28, TRIM37, TRIM38, TRIM4, TRIO, TRPV2, TSPAN13, TSPAN5, TSPAN6, TST, TTC28, TTC38, TTF2, TUBA1A, TUBA3E, TUBA4A, TUBB2A, TUBD1, TUBG2, TXNDC12, TXNRD1, TYK2, UBA3, UBAC1, UBAP2L, UBD, UBE2E1, UBE2I, UBE2L3, UBE2L6, UBE2S, UBE2T, UBP1, UFM1, UGDH, UGT1A6, UGT1A9, UGT2B10, UGT2B15, UMPS, UNC5B, UNCX, UQCR10, UQCRC2, USP22, USP37, USP46, VAMP8, VDR, VEGFC, VGLL3, VIM, VPREB3, VPS13A, VPS25, VPS36, VPS54, VWA5A, VWF, WASF1, WASL, WBP2, WDFY1, WDFY3, WDHD1, WDR43, WDR76, WNK1, WNT2, WNT5B, WWP1, WWP2, WWTR1, XAF1, XBP1, XDH, XK, XRN2, XXYLT1, YEATS4, YES1, YIPF6, YWHAH, ZAP70, ZBTB7A, ZC3H12A, ZDHHC18, ZDHHC20, ZFHX4, ZFP36, ZFP57, ZFP62, ZFX, ZFYVE27, ZHX1, ZIC2, ZMPSTE24, ZNF101, ZNF177, ZNF367, ZNF423, ZNF532, ZNF600, ZNF608, ZNF639, ZNF79, ZNF804A, ZNF823, ZNRF1, ZSCAN18

Column: ADVS-8-2101458-s006.xlsx-S_Table_8_1_TCGA-Unnamed_75
Caption: Supporting Table 8.1  Click here for additional data file
Genes (1524): AATF, ABAT, ABCB1, ABCC1, ABCG5, ABHD5, ACAA2, ACHE, ACKR1, ACKR3, ACO2, ACP2, ACP5, ACSBG1, ACSM3, ACTB, ACTG1, ACTN1, ACTN2, ADAM17, ADAT2, ADCY10, ADCY4, ADD3, ADGRF1, ADGRG1, ADH1C, ADH6, AEBP1, AFAP1, AFF2, AGGF1, AGT, AGTR1, AHCY, AHNAK, AIF1L, AK1, AK4, AKAP9, AKR1B1, AKR1C3, AKR7A3, AKT1, ALCAM, ALDH1A2, ALDH1A3, ALDH2, ALDH3B1, ALG9, ALOX5, AMIGO2, AMOTL2, ANGPT1, ANGPTL4, ANKH, ANKLE2, ANKRD1, ANXA13, ANXA3, ANXA8L1, AP1M2, AP1S2, AP3M1, AP3S2, APC, APH1A, APLNR, APLP1, APOBEC3A, APOBEC3B, APOE, APOL6, APP, AQP3, AQP6, AQP9, ARAF, ARF4, ARG2, ARHGAP11A, ARHGAP17, ARHGAP19, ARHGAP22, ARHGEF17, ARHGEF18, ARHGEF3, ARHGEF5, ARHGEF6, ARL16, ARL4C, ARPC4, ARPC5, ARPC5L, ARRB1, ARRB2, ARSK, AS3MT, ASB17, ASB5, ASIC1, ASNS, ASPM, ASXL1, ATF1, ATF3, ATOSA, ATOX1, ATP1B1, ATP2A2, ATP2B4, ATP5MC2, ATP5MF, ATP5PF, ATP6V0B, ATP6V0E2, ATP6V1G2, ATRN, ATXN10, ATXN7L3, AURKA, AVPR2, B3GALNT1, B3GNT6, BACE1, BAD, BAG1, BAZ1A, BBX, BCAP29, BCCIP, BCL2, BCLAF3, BDH1, BHLHE40, BID, BIK, BIRC3, BIRC5, BIRC7, BLVRA, BMP1, BMP5, BMP8A, BMPR2, BPNT2, BPTF, BRD3OS, BRD7, BSDC1, BTAF1, BUB1, BYSL, C11orf24, C17orf100, C1QB, C1orf21, C3, C4BPA, C5orf34, C5orf46, C6orf141, CA12, CA8, CA9, CACNA1H, CACNA1I, CACNG3, CACNG4, CACTIN, CALCA, CALHM6, CALML5, CAMK2B, CAMK2D, CAMK2G, CAND2, CAP1, CAPN6, CAPN9, CASP7, CASQ2, CAV1, CAVIN1, CAVIN2, CAVIN3, CBLN1, CBX2, CBX5, CCDC127, CCDC28B, CCDC50, CCDC54, CCDC68, CCL20, CCL3, CCL4, CCL5, CCL7, CCL8, CCN1, CCNA2, CCNB1, CCND1, CCNE2, CCNG2, CCNH, CCNT2, CCT3, CCT8, CD1D, CD244, CD3E, CD3G, CD46, CD58, CD7, CD74, CD81, CD83, CD9, CD99, CDC16, CDC23, CDC25B, CDC26, CDC27, CDC37, CDC42EP1, CDC42SE1, CDC42SE2, CDC45, CDC7, CDCA3, CDCA5, CDCA7, CDCA7L, CDH11, CDH16, CDH2, CDH3, CDK2, CDK4, CDK5, CDK5R1, CDKN1A, CDKN1B, CDON, CDSN, CEBPA, CEBPD, CELF2, CENPA, CENPB, CENPK, CEP152, CEP55, CEP76, CFLAR, CFTR, CHCHD5, CHD3, CHD4, CHD7, CHEK1, CHKA, CHMP4A, CHMP5, CHN1, CHST11, CHST4, CIB2, CKS1B, CKS2, CLDN1, CLDN18, CLDN23, CLEC1A, CLEC9A, CLIC4, CLK4, CLN5, CLU, CNOT7, CNR1, COA3, COL11A1, COL18A1, COL1A1, COL27A1, COL3A1, COL4A1, COL4A5, COL6A1, COL6A3, COLGALT1, COMMD1, COPS3, CORT, COX10, COX17, COX6A2, COX7B, COX8A, CP, CPN2, CPNE2, CPPED1, CPT1C, CR1, CRABP1, CRABP2, CRACR2A, CRAT, CREM, CRHBP, CSF1, CSF2RB, CSF3, CSGALNACT2, CSN1S1, CSNK1E, CSPG5, CSRNP3, CSTA, CSTF2T, CTNNA1, CTNND1, CTSV, CTSZ, CUL4B, CX3CL1, CX3CR1, CXCL1, CXCL11, CXCL2, CXCL3, CXCL5, CXCL6, CXCR4, CYBB, CYFIP2, CYP2F1, CYP2S1, CYTH3, DAAM1, DAB2, DACH2, DAD1, DAPK1, DAPK2, DBI, DBNL, DBP, DCAF7, DCBLD2, DCC, DCK, DCTN3, DDAH1, DDR1, DDX18, DDX27, DDX52, DEFB108B, DENND1B, DENND2B, DEPDC7, DEPP1, DERL2, DHFR, DHRS1, DHRS3, DHX38, DKK3, DLAT, DLGAP5, DNAJB1, DNAJB6, DNAJB9, DNAJC12, DNAJC2, DNAJC6, DNAL4, DNM1L, DOCK10, DOCK11, DOCK5, DOK6, DPP6, DRAM1, DRAP1, DSG2, DTX1, DUSP5, DUSP6, DUT, DYNC2I2, DYNLL1, E2F2, E2F3, E2F5, EBNA1BP2, ECM1, EDN1, EEIG1, EGF, EGFLAM, EGR2, EHD4, EI24, EID1, EIF2B5, EIF4EBP1, EIF5A2, ELANE, ELAVL1, ELAVL3, ELF5, ELL2, ELOVL5, ELOVL6, ELP5, EMP2, ENAH, ENDOG, ENPP1, ENPP5, EPHA10, EPPIN, EPS8L1, EPX, ERBB2, ERC1, ERGIC3, ERI2, ERLIN1, ERO1B, ERRFI1, ETS2, EVA1C, EVL, EWSR1, EXO1, F2RL1, FAAH, FABP4, FADS1, FAHD2A, FAM107A, FAM174B, FAM174C, FAM178B, FAM20A, FAM241A, FAM3A, FAM3C, FAM91A1, FANCD2, FBN1, FBXL16, FBXO11, FBXO4, FBXW5, FCER1G, FERMT1, FES, FGD3, FGF20, FGF8, FGR, FHIT, FHL1, FIRRM, FLAD1, FLNB, FLRT3, FMNL2, FN1, FNDC3B, FOXA2, FOXD3, FOXF1, FOXO1, FOXP2, FPGT, FRAT1, FRMD5, FST, FSTL1, FUT8, FXN, FZD3, FZD8, G0S2, G3BP1, G6PC1, G6PD, GABBR1, GABRP, GAD1, GADD45B, GALNT3, GALNT5, GALNTL5, GAS6, GATA6, GBE1, GBP7, GCC2, GCH1, GDF15, GDI1, GDI2, GDNF, GDPD2, GFI1B, GIGYF1, GIMAP4, GJA1, GJA3, GLRX2, GLS, GLYATL1, GMDS, GMFB, GMPPB, GMPR, GNAI2, GNAI3, GNAZ, GNB1, GNG2, GNG3, GNS, GOLGA8A, GOLM1, GOT1, GOT2, GPI, GPM6A, GPR18, GPRASP3, GRAP2, GREB1, GREB1L, GREM1, GSTA3, GSTM4, GSX2, GTF2I, GUK1, H1-0, H2AC11, H2AC12, H2AC6, H2BC17, H3C1, H3C10, H3C4, H4C14, H4C3, H4C6, HADHB, HARS1, HAUS1, HAUS3, HBEGF, HCCS, HDAC11, HDAC3, HDAC6, HDAC7, HDC, HGFAC, HIGD1A, HINT1, HIPK3, HIVEP2, HLA-DMA, HLA-DPA1, HLA-DQA1, HLA-DQB1, HLA-DRB1, HLA-E, HLA-G, HMBS, HMGB1, HMGCL, HMGCS2, HMGN1, HMOX1, HNRNPA3, HNRNPD, HNRNPU, HOPX, HOXA6, HOXB7, HOXB9, HOXD11, HPGD, HPX, HS6ST2, HSBP1, HSP90AA1, HSP90AB1, HSP90B1, HSPA13, HSPA2, HSPA4, HSPA5, HSPA6, HSPB1, HSPB3, HSPBP1, HTR1A, HTR1F, HYAL1, ICA1L, ICAM1, ICOSLG, ID2, IDH1, IDH3B, IDS, IER5L, IFI16, IFI27L1, IFIT2, IFIT3, IFITM1, IFNA16, IFNA17, IFNAR2, IFRD1, IFT20, IGBP1, IGF1R, IGF2BP3, IGFBP3, IGFBP4, IGFBP6, IKBKG, IL15RA, IL18R1, IL1RN, IL32, IL36A, IL3RA, IL6ST, ING2, INSR, IPPK, IRF1, IRF7, IRGM, IRS2, IRX1, ITGA2B, ITGAE, ITGAL, ITGB1BP1, ITGB3BP, JAKMIP2, JAM2, JARID2, JMJD7-PLA2G4B, JRK, JUNB, KANK2, KCNB1, KCNJ15, KCNJ6, KCNK3, KCNMB1, KDELR2, KDM5A, KHDC4, KIAA1217, KIF23, KIF4A, KIF5A, KLF13, KLF2, KLHL24, KLHL5, KLHL9, KLK6, KLRK1, KPNA2, KRT13, KRT17, KRT27, KRT71, KRT73, KYNU, L3MBTL3, LAD1, LAMB3, LANCL2, LATS2, LCE2D, LCN2, LCP1, LDAH, LDHA, LDHB, LDLR, LDLRAD4, LECT2, LENG1, LGALS1, LGALS2, LGALS3, LGALSL, LHX8, LHX9, LLGL2, LMNA, LOX, LPAR6, LPCAT3, LPIN3, LRG1, LRP4, LRRC17, LSP1, LSR, LSS, LTB4R2, LUZP4, LXN, LY6D, LY6E, LY75, LYPD2, LYPD3, LYPLA1, LYRM1, MAG, MAGEA4, MAGEF1, MALT1, MAN2A2, MAOA, MAP1B, MAP2K1, MAP2K5, MAP2K6, MAP3K6, MAP3K7, MAPK13, MAPK3, MAPK8, MAPKAP1, MARCKSL1, MAX, MB, MBD2, MC2R, MCF2, MCL1, MCM4, MCM5, MCM7, MCTP1, MDH1, MDM2, ME1, MECOM, MED21, MEF2D, MERTK, MET, METTL25B, MEX3B, MGARP, MGLL, MGMT, MGST1, MIP, MIS18BP1, MLLT11, MLPH, MME, MMP13, MMP28, MNAT1, MOB3B, MOB3C, MOS, MPDZ, MPIG6B, MPL, MPPE1, MPPED1, MR1, MRE11, MRPL45, MRPS12, MSC, MSH6, MSLN, MSMB, MSMO1, MT1H, MT1M, MT1X, MT2A, MT4, MTA1, MTA3, MTCL1, MTDH, MTERF1, MTHFD1, MTHFD2L, MTM1, MTMR4, MTNR1A, MXRA5, MYB, MYC, MYH11, MYH8, MYL5, MYLIP, MYO1D, MYO5C, MYO9B, MYOT, N4BP2L2, NAB2, NADK2, NAXD, NCAN, NCDN, NCOA3, NCOA6, NCOA7, NCS1, NDUFAB1, NDUFB3, NDUFS1, NDUFS4, NDUFV2, NEDD4, NEDD4L, NEK2, NES, NETO2, NEU1, NFATC1, NFIL3, NFKB2, NFKBIZ, NGF, NHERF1, NINJ1, NKIRAS2, NKX2-2, NOL3, NOLC1, NOP14, NOVA1, NPAS2, NPC1, NPTX2, NPY1R, NR1I3, NR4A2, NRAS, NRP1, NT5C2, NT5DC2, NTNG1, NTRK3, NUMBL, NUP155, NUP88, NXT2, NYX, OASL, OAT, OAZ2, OAZ3, OCEL1, ODC1, OGA, OGN, OLFML3, OPRD1, OR10J1, OR10P1, OR2AG1, OR2C1, OR4B1, OR52K2, OR5M9, ORC1, ORC6, ORM2, OSBP2, OTP, OTUD4, OVOL2, P3H2, P4HB, PA2G4, PABPC1, PABPC4, PAFAH2, PAK2, PANX2, PAPSS2, PAQR5, PCDH7, PCDH9, PCK2, PCLAF, PCM1, PCNA, PCOLCE2, PCSK7, PDC, PDCD6IP, PDE3B, PDE4B, PDE5A, PDE8A, PDGFB, PDGFC, PDGFRA, PDGFRL, PDK3, PDLIM5, PDLIM7, PDPN, PDXK, PDZD2, PEA15, PELI2, PEMT, PES1, PEX2, PEX5, PFKL, PFKP, PGA4, PGS1, PHB1, PHF1, PHKG2, PHLDA2, PHTF2, PHYHIPL, PIEZO1, PIGA, PIGT, PIK3CA, PIK3CB, PIK3CD, PIK3R1, PIK3R2, PILRA, PIM1, PLA2G4D, PLA2G4E, PLAAT3, PLAC8, PLAGL2, PLCB3, PLCB4, PLCG1, PLCG2, PLCL1, PLEC, PLEKHA5, PLEKHH2, PLG, PLIN2, PLK1, PLK2, PLOD3, PLPP1, PLXDC1, PM20D2, PML, PMVK, PNCK, PNLIP, PNLIPRP2, PNO1, PNRC2, PODXL, POGLUT1, POLD2, POLD4, POLR1B, POLR1D, POLR1E, POLR2A, POLR2B, POLR2D, POLR2E, POLR2G, PON3, POPDC1, POSTN, POU2F2, PPARA, PPFIA4, PPIA, PPIF, PPM1E, PPP1CC, PPP1R12A, PPP1R15A, PPP1R1B, PPP2CA, PPP2R1B, PPP3CA, PPP3R1, PPP4R3A, PRAG1, PRDM6, PRDX4, PRIM2, PRKACA, PRKACB, PRKAG1, PRKAR1A, PRKAR2A, PRKCA, PRKCD, PRKCE, PRKG1, PRLR, PROS1, PRPH, PRPSAP1, PRRC1, PRRC2C, PRRT1, PRSS3, PSENEN, PSG3, PSMA3, PSMB5, PSMB7, PSMC3, PSMC5, PSMD12, PSMD2, PSMD4, PSMD5, PSMD8, PSMD9, PSME3, PSMF1, PSRC1, PTDSS1, PTEN, PTGER3, PTGES, PTGES3, PTGFR, PTGIS, PTGR1, PTK7, PTP4A1, PTPN1, PTPN13, PTPN23, PTPRCAP, PTPRS, PTTG1IP, PTTG2, PUM3, PURA, PUS7L, PXDN, PXMP4, PXN, PYGB, QKI, QRSL1, RAB1A, RAB27B, RAB28, RAB31, RAB34, RAB38, RAB4B, RAB5B, RABAC1, RABGAP1, RABGGTA, RAC1, RACGAP1, RAD23A, RAD51, RAD51D, RAG1, RAI2, RALBP1, RAMP2, RAMP3, RAPGEF3, RARS1, RASGRP2, RASSF9, RB1, RBBP4, RBBP8, RBBP9, RBM39, RBMX, RBPMS, RCAN1, RCAN2, RCE1, RCL1, RCN2, RCN3, RECQL5, REL, RESP18, RET, RETREG1, RFC4, RFTN1, RFXAP, RGL4, RGS1, RGS2, RGS5, RGS8, RHEB, RHOB, RHOD, RHOQ, RHOT2, RIGI, RIT1, RLIM, RMND1, RNASE4, RNF113A, RNF145, RNF149, RNF151, RNF168, RNF213, RNF32, RNH1, ROBO1, ROPN1L, RPL22, RPL23A, RPL24, RPL26L1, RPL27, RPL27A, RPL28, RPL31, RPL36A, RPL3L, RPL41, RPL7, RPL8, RPLP0, RPP25L, RPP30, RPP40, RPS27A, RPS6KA2, RPS6KA3, RPS6KA5, RPS7, RRAGD, RREB1, RRN3, RSL1D1, RSRC1, RSU1, RTF2, RTKN, RUNX3, RUVBL2, RXRA, RXRG, S100A10, S100A11, S100A4, S100A8, S100P, S1PR3, SACK1D, SACK1H, SAE1, SAMD9, SAMD9L, SAMHD1, SAMSN1, SAP18, SAP30, SASH1, SAT1, SCAF11, SCAMP2, SCN11A, SDC1, SDC2, SDHB, SDHC, SEC23IP, SEC24A, SEL1L, SELPLG, SEMA6D, SENP2, SERF2, SERPINA1, SERPINB1, SERPINE1, SERPINE2, SEZ6L2, SF3A3, SGCA, SGIP1, SGTA, SH2B2, SH3BGRL, SH3BP2, SHC1, SHC2, SHISAL1, SHMT1, SHMT2, SIAH1, SIDT2, SIKE1, SIRT5, SIX5, SKIL, SKP2, SLAMF7, SLC14A1, SLC16A1, SLC16A6, SLC19A2, SLC1A1, SLC1A5, SLC20A1, SLC22A5, SLC24A3, SLC25A13, SLC25A20, SLC25A4, SLC26A4, SLC2A1, SLC30A1, SLC35D3, SLC36A2, SLC37A4, SLC38A7, SLC3A2, SLC47A2, SLC4A4, SLC5A1, SLC66A2, SLC6A11, SLC6A13, SLC6A6, SLCO4A1, SLIRP, SLIT3, SLPI, SLX1B, SMAD6, SMARCA1, SMARCA4, SMG1, SMURF2, SMYD1, SMYD2, SNAI2, SNAPC2, SNRPA1, SNRPE, SNU13, SNW1, SNX24, SOCS3, SORBS2, SOX11, SOX17, SOX9, SP1, SPACA7, SPATC1, SPC25, SPIN1, SPON1, SPTAN1, SPTBN1, SPTLC2, SQLE, SRCAP, SRM, SS18L1, SSH1, SSRP1, SSX2IP, ST6GAL2, ST7, STAB2, STAG3, STAM2, STAP1, STAT4, STAT5A, STAT5B, STC1, STC2, STEAP1, STK38L, STK39, STMN1, STMN2, STX4, SULT1B1, SULT4A1, SUMO3, SUN1, SV2A, SVEP1, SWAP70, SYNE3, SYNGR1, SYNJ2, SYTL1, SYTL2, TAAR6, TAGLN, TAL1, TAP1, TBC1D9, TBX15, TBX3, TCEA1, TCEAL1, TCF7, TCF7L1, TCFL5, TCIM, TCTN3, TDP1, TEKTIP1, TENT5C, TERT, TESK1, TFAP2B, TFDP1, TFF3, TFR2, TFRC, TGFB3, TGFBR3, TGM2, THBS1, THOC7, THRB, THTPA, TIAL1, TIMM17A, TIMM8A, TIMP3, TIPARP, TK1, TKTL2, TLE1, TLE2, TLE3, TLL2, TLN1, TLR3, TMA16, TMC5, TMEM125, TMEM184A, TMEM43, TMEM45B, TMEM59, TMOD1, TMPO, TMSB4X, TNF, TNFRSF10B, TNFRSF11A, TNFRSF12A, TNFRSF25, TNFSF10, TNFSF4, TNNT2, TNPO3, TOMM7, TOP1, TOP2A, TOR1B, TOX2, TP53, TP53BP2, TP53INP1, TPBG, TPI1, TPM3, TPR, TPRA1, TRADD, TRAF6, TRAK2, TRAM1, TRAM2, TRIM10, TRIM24, TRIM38, TRIM59, TRIO, TRIP13, TRIP6, TRMT61A, TRNP1, TRPV2, TSC1, TSC22D1, TSHZ1, TSPAN32, TSPOAP1, TTC22, TTC23, TTC28, TTC7B, TTC9, TTF2, TTK, TTLL12, TUBA1A, TUBB, TUBB2A, TXNDC16, TYMS, TYRP1, UAP1, UBA52, UBAP2, UBE2D4, UBE2E2, UBE2G2, UBE2R2, UBL3, UCK2, UGCG, UGDH, UGT2B7, UQCRB, UQCRQ, UROS, USP15, USP34, USP36, USP48, UTRN, VAMP1, VAMP3, VAMP8, VARS1, VAV3, VCAM1, VCAN, VCP, VEGFA, VEGFB, VEGFD, VIL1, VPS25, VPS37C, VPS8, VWA5A, VWA8, WARS1, WASHC3, WDPCP, WDR74, WDR76, WNK4, WNT2, WNT3, XPC, XYLB, YARS1, YIPF4, YWHAG, ZAP70, ZBED5, ZC2HC1A, ZC3H12D, ZCCHC18, ZFP36L1, ZFP36L2, ZFP64, ZFPM1, ZKSCAN1, ZNF140, ZNF3, ZNF320, ZNF45, ZNF460, ZNF532, ZNF593, ZNF615, ZPR1, ZSCAN29
